Source: Rummagene, which extracts columns of genes from supplementary tables. Genes are given as human symbols even where the study used another organism, and not in the table's order.

Genes (5): EPB41L4A UNC13A HDGFL2 PFKP TARDBP
Column: nihpp-2024.06.26.600814v1.nxml--Target

Paper: PMC11230425
